Paper: PMC10321094 (part 11 of 15)
Gene lists read by software from the paper's tables and supplementary files (Rummagene). Names were converted to human gene symbols, whatever the organism studied; row order is not kept.

Column: final_pnc_supptables_bhad142.xlsx-Table_S14-Unnamed_145
Caption: HumanHap550 Genotyping BeadChip v1.1, Illumina HumanHap550 Genotyping BeadChip v3, and the Affymetrix AxiomExpress platform (**Supplementary Table 1**)  Click here for additional data file
Genes (135): VPS37A, PIGV, SLC35A1, HSPD1, MRPS16, ALG6, AP4B1, DENND5A, SYT2, ALG13, GTF2IRD1, LYRM7, ATIC, ERH, CCNF, FGFR2, RFWD3, APP, DEAF1, GMPPB, KCNAB2, FMR1, CAV1, CUL4B, HAX1, PSAT1, GRIA4, CAMTA1, NHSL1, ASPA, SH2B1, FXN, VLDLR, TBCE, ADNP, ARX, WDR26, ARL13B, MTTP, ENG, MPPED2, VCAN, SZT2, SLC25A4, FLRT1, KCNQ3, DOCK6, GABBR2, BRD8, SOX4, VARS1, COMT, SALL4, LIPT1, ARF1, KCTD20, GOSR2, ST8SIA2, STXBP1, FLI1, CHD7, RPGRIP1L, GNPAT, TOR1A, MYH7, SCN8A, BRCA1, GJC2, WDR62, MSH3, KIF11, SOX1, MMADHC, COG8, LTBP4, ARNT2, SVIL, PIBF1, B3GALNT2, SLC39A4, RNF213, VCP, DEK, TKT, OFD1, PHF21B, HRAS, PKM, EIF2AK2, ZHX3, MOG, ASIC1, ZBTB18, HDAC6, HSPB8, DYNC1H1, NDUFA13, MTM1, JMJD1C, TMSB4X, PRPF3, COL13A1, SOX2, IKBKG, PIK3R3, MLH3, RAB1A, NECAP1, XK, SKI, KY, SLC6A8, COL4A1, TMEM231, USH1C, PEX26, ELP2, CACNG2, IL23R, SLC30A9, MAD2L2, LIMK1, OSTM1, CCDC141, EPG5, SETD2, SAXO6, CEP164, SMARCE1, FUS, HERC1, RBM8A, CTTNBP2, PUF60, CNTN2

Column: final_pnc_supptables_bhad142.xlsx-Table_S14-Unnamed_146
Caption: HumanHap550 Genotyping BeadChip v1.1, Illumina HumanHap550 Genotyping BeadChip v3, and the Affymetrix AxiomExpress platform (**Supplementary Table 1**)  Click here for additional data file
Genes (130): E2F3, EPG5, SLC2A1, SDHA, CASK, RAB3A, EED, COASY, PLA2G6, FLVCR2, EMP2, SPTLC1, TSC22D1, FOXG1, NTNG1, DYNC1H1, STXBP5, NRAS, PQBP1, ECHS1, FXN, ALX3, TMEM127, CCDC88C, NDUFAF5, FANCL, GNG5, MTR, BRCA2, EXOSC9, MZT2B, ARFGEF2, VEZF1, KIF1A, STAG3, MOCS1, PMS1, AFG3L2, CNTNAP2, IFT80, NELL1, NOTCH3, CUL2, ALS2, TBK1, USH2A, MYF6, MLH3, PRKDC, PINK1, WASF3, NLRP3, MYOT, ARV1, CLIP2, TUBB, SMS, RPE65, SGCB, CSNK2A1, NRP1, DOCK6, FAF2, PLP1, TP53RK, DLGAP5, CPT2, EFHC1, MLH1, WDR48, SPG11, VCP, KRT18, AHCY, WDR73, ARSA, PSME2, TRMU, ARCN1, POLR3A, CYFIP2, FLII, EPCAM, SPEN, CILK1, FAT4, CCDC141, COL4A1, MTHFS, ALDH3A2, FAS, ALDOB, SLC39A4, MST1, CARS2, FTO, ABAT, CISD2, BCHE, PPP2R2B, SLC30A10, UBQLN2, ZSWIM6, PUF60, PEX3, ANGPTL6, USH1C, TRAK1, SCN8A, SALL4, TTYH2, ASTN1, LIPT1, SLC1A2, ALDH6A1, PUM3, NECAP1, BTG3, TMEM231, DMXL2, SNCA, GTF2IRD1, POLR2D, POMT1, SMG6, SP9, DOLK, POMGNT1, ZNF408, POMT2

Column: final_pnc_supptables_bhad142.xlsx-Table_S14-Unnamed_147
Caption: HumanHap550 Genotyping BeadChip v1.1, Illumina HumanHap550 Genotyping BeadChip v3, and the Affymetrix AxiomExpress platform (**Supplementary Table 1**)  Click here for additional data file
Genes (134): GTF2I, LINGO1, KCTD7, CXADR, TREM2, HERC2, ASTN2, ARID2, ALDH1A3, VASH1, KCNAB2, SLC1A4, EVI5, LTBP4, TMEM240, SRD5A3, SPG11, TRIM26, MAD2L2, NDUFAF3, BUB1, BRD8, VRK1, SDHB, ATXN2, TMEM127, TMEM138, FRAS1, COMT, SLC35A2, MRPS34, ZIC2, HSPB1, RAB6A, CILK1, IDUA, VCP, PRDM16, ST8SIA5, SPECC1L, CTNNA2, RTTN, SLC25A4, ZEB1, HSP90B1, RNASEH1, KBTBD2, MSTO1, RHOA, TMEM106B, GPC4, AP4M1, RELA, SYCP2, GNB1, NECAP1, JPH3, TSEN54, ALS2, AP4E1, RMND1, APP, COG2, MTFMT, FOXRED1, NTM, PPP2R2B, RAB3C, EDA, ASNS, FANCL, TCN2, NNAT, PLP1, GTF2IRD1, SVIL, NAXE, NDUFA11, TXN2, COL4A2, FOXP1, CIT, GNAO1, RPL30, CRB1, DNM1, HNRNPL, DKK1, POMK, PPM1D, NOP56, MYOT, ARSG, MSH2, LARS1, NSMF, PIBF1, GTF2H5, CNKSR2, KCNT1, GBA2, RNASEH2A, PPP2CA, APOE, KATNIP, BICD2, CISD2, IGF1, COL3A1, SLC35A1, CCDC141, CLIP2, RUBCN, SLC30A10, FMR1, CSPP1, CASK, CEP250, FXN, AP3B2, WDR62, PQBP1, XRCC1, SSH2, ECT2, PRICKLE1, EEF1A2, AHCY, ATP6V1A, MPL, KRIT1, ATP6AP1, POMGNT1, GET1

Column: final_pnc_supptables_bhad142.xlsx-Table_S14-Unnamed_148
Caption: HumanHap550 Genotyping BeadChip v1.1, Illumina HumanHap550 Genotyping BeadChip v3, and the Affymetrix AxiomExpress platform (**Supplementary Table 1**)  Click here for additional data file
Genes (134): LETM1, QDPR, XRCC1, CLP1, ASXL3, COX7B, ZSWIM6, FKRP, PPP2R1A, MBOAT7, TP53RK, RFC1, EGR2, FAN1, PLEKHG4, CHMP2B, RNASEH2B, VCP, MLH3, TAGLN3, BCLAF3, PYCR2, AMPD2, DNM1, CFI, LAMP2, SMAD9, ELP2, FMR1, COG4, GRIA3, COX5B, CCT5, CHD7, FLCN, MYH3, SLC25A5, POMT1, KY, ZDHHC2, RPE65, EZH2, GRN, MICB, BRAT1, PEX26, TCF4, HIKESHI, OFD1, PREPL, BUB1B, NRXN3, CTC1, D2HGDH, TAF1, VHL, NOP56, KIF11, DDHD2, ALDOB, CRIPTO, ATXN3, OCIAD2, YWHAG, RASA4, SMARCA2, FHL1, CUL4B, DPH1, ALX3, TGFBR2, RNASEH2A, SYT1, OPA3, TRIM26, GPC4, EIF2B2, CERT1, ATP7A, TBP, SDHC, PRRX1, SGCE, SPG11, SCP2, ASPA, CRYAB, SLC9A6, DMD, SAMHD1, SLC1A2, ALDH6A1, TMEM127, INPP5E, IKBKG, GBA2, KAT2B, SNCAIP, TMEM231, FAR1, NDUFAF5, TPRKB, HPS6, SLC1A3, PIEZO2, MRE11, NARS2, HSD17B11, KIAA1549, JRK, RAC1, FGFR1, KCNAB2, NIPBL, NUBPL, MTFMT, FOXG1, APP, BRIP1, PRKRA, HSD17B4, NCDN, SKI, USP16, ECPAS, FAM114A1, ADAM22, ATP2B3, VPS37A, NDUFB3, CTNNA2, TRAK1, XPA, KCTD7

Column: final_pnc_supptables_bhad142.xlsx-Table_S14-Unnamed_149
Caption: HumanHap550 Genotyping BeadChip v1.1, Illumina HumanHap550 Genotyping BeadChip v3, and the Affymetrix AxiomExpress platform (**Supplementary Table 1**)  Click here for additional data file
Genes (133): UFM1, FAS, OFD1, CREBBP, POMT1, RNASEH2B, CRAT, ALDH6A1, INPP5E, TMCO1, B4GAT1, ATP6V1E1, TUG1, SKI, PRKDC, AP4E1, FUZ, AR, CERT1, USF3, ALDH3A2, TMEM123, KMT2A, SYT2, BCL11B, COL4A1, TRIM32, COPA, GTF2I, DAB1, AP4B1, SLC25A24, BUB3, NUDC, SETD2, FGFR1, PRKRA, PNPO, TRAK1, ATAT1, CHD7, TGFB1, PAG1, TLR4, MED17, MORC2, CUBN, FAR1, TBR1, LRRN1, CSTB, PRELID3B, ARFGEF2, FKRP, ALS2, RRM2B, FH, TRMT5, NUS1, CUL4B, ZBTB18, TRMT10A, GMNN, CISD2, STK17A, TSEN54, ATXN3, CARMIL2, ISCA1, KCNT1, TENM4, POMT2, FANCM, FRAS1, DPF2, RNASET2, CANX, NIFK, ATL1, WDR35, AIMP2, CYFIP2, ARX, CSF1R, SLC30A9, PUF60, KIF11, SGSH, MN1, TWNK, SLC9A6, NTNG1, CNBP, MTRR, XPC, WFS1, FGF14, MOCS2, CACNA1A, FLNA, TXN2, COASY, KIF5C, DDX6, OSTM1, ZSWIM6, SDHD, SOX4, PIMREG, TARDBP, WDR26, SARDH, IL23R, POMGNT1, PRODH, ZNF32, DMPK, CIB2, JMJD1C, CNKSR2, LARP7, SZT2, NKAIN4, DNM2, ATP7B, HSP90B1, CWF19L1, INPP4B, BTG3, FOXG1, EIF2B5, WDR11, WAS

Column: final_pnc_supptables_bhad142.xlsx-Table_S14-Unnamed_150
Caption: HumanHap550 Genotyping BeadChip v1.1, Illumina HumanHap550 Genotyping BeadChip v3, and the Affymetrix AxiomExpress platform (**Supplementary Table 1**)  Click here for additional data file
Genes (135): ALPL, SLC2A1, SET, KCNT1, B4GAT1, CTC1, SLC16A2, COG4, NR2F1, MYBL1, STON2, GPAA1, COX8A, FANCD2, HCN1, TMEM107, UNC5D, PHC1, TMEM43, ARG1, YWHAG, ARL3, FH, PABPN1, POLR3A, KRAS, TMEM127, QDPR, AIP, RPGRIP1L, ATP1A1, C18orf54, DSE, WDR35, TCTN1, PIGV, MARK3, ASS1, TGFBR1, APOA1, ALDH3A2, TFG, EIF3I, NOTCH1, EPG5, BUB1B, ZNF592, DPF2, COG2, DACT1, CEP152, AP3B1, YY1, IGF1R, PALMD, FLVCR2, WFS1, LDLR, UFC1, SIN3A, TWNK, MYH7, DDRGK1, PLP1, TSEN54, GMPPA, AR, CREBBP, USP8, SPG11, MPV17, DCAF7, CYP7B1, CDC6, TP53RK, NSD2, NCBP1, NACC1, TNKS2, NOP56, BLTP1, PORCN, CLTC, SLC1A2, SEC23B, ACTG1, CLCN3, VARS1, APP, PYCR2, TRAF7, GOSR2, SCAI, POMGNT1, KY, TGFBR2, XPA, TBX19, NPTXR, FILIP1L, CARS2, SETBP1, IARS2, RARS1, IFT80, CCDC22, SP9, GPT2, POLG, SLC25A24, MSH6, PIBF1, IKBKG, PITPNM3, DNMT1, COG5, CARHSP1, OSTM1, KLF12, GPX4, ARSA, EEF1A2, NUP37, NAXE, ALK, WIPF1, GABRA1, KCTD7, EHMT1, POMT2, CLIP2, RERE, COL3A1, ZNF518A, SLC4A1

Column: final_pnc_supptables_bhad142.xlsx-Table_S14-Unnamed_151
Caption: HumanHap550 Genotyping BeadChip v1.1, Illumina HumanHap550 Genotyping BeadChip v3, and the Affymetrix AxiomExpress platform (**Supplementary Table 1**)  Click here for additional data file
Genes (129): PLRG1, MSTO1, FHIT, NELFA, NDUFB3, CAMTA1, KIT, DCHS1, ABCA1, PDE9A, FARS2, XPA, ATM, FLI1, AP3B2, KCNT1, NONO, LHFPL6, GPT2, FAS, PIBF1, SLC2A3, TAF1, LEP, LNPK, HYDIN, TCAP, PLP1, CCDC141, TGFB1, SLC9A6, PMM2, POMT1, WFS1, TUBB, NDUFAF3, MINPP1, NPC2, TPM4, CBS, TRAK1, KCTD7, ZNF365, HYCC1, FKRP, PRNP, TECR, AMT, DOCK6, SLC39A4, OPA3, XRCC4, CILK1, ZIC1, MORC2, BLTP1, FXR1, NTRK2, ASAH1, GRIK2, TGFBR2, VCP, RAC1, ROGDI, JMJD1C, MBOAT7, NDUFC2, SPECC1L, DAP, ORC3, C21orf58, ERLIN1, ADD3, TBP, CACNA1A, SCAMP1, BUB3, TYMP, ARSA, MOG, AMPD2, RGR, PUF60, HSD17B10, BRAT1, CTBP2, SMURF2, VASH1, DNAI1, ORAI1, SEC23B, NAXE, EED, ODF2, WDR45, EMG1, PLA2G6, NMNAT1, SLC9A1, LAS1L, SLC30A10, MPZ, FKBP14, LGALS1, SLC25A4, UQCRQ, ZSWIM6, ADAMTS10, DONSON, USP8, TACC1, XPC, ARG1, TRAPPC11, G3BP1, MACO1, ATR, CTCF, SLC1A2, TRMT1, COG2, CUL4B, FA2H, PPP3CA, ATP1A3, RNASEH2A, WDR19, MPLKIP, NOP56

Column: final_pnc_supptables_bhad142.xlsx-Table_S14-Unnamed_152
Caption: HumanHap550 Genotyping BeadChip v1.1, Illumina HumanHap550 Genotyping BeadChip v3, and the Affymetrix AxiomExpress platform (**Supplementary Table 1**)  Click here for additional data file
Genes (132): PPP3CA, FKRP, DLL4, AP3D1, IDH1, ARSG, ALS2, RNASEH2A, TTI2, PGAP1, COL4A1, IGF1, SDHA, TGIF1, PTCH2, MTOR, C2orf69, C21orf58, MRE11, ANKRD40, VARS1, KRAS, SF3B1, HSPD1, KAT6B, SRD5A3, TRMT10C, RHBDF2, GMPPB, TNIK, FXN, ZMIZ1, PHLPP1, DENND5A, LIPT1, TYMP, CSPP1, FKBP9, TXNL1, PSAT1, PUF60, SLC18A2, DYNC2I2, CYFIP2, AP4S1, SLC25A24, RPGRIP1L, UBAC2, ROCK2, MOCS1, ABHD12, XPC, YWHAG, LGI4, ADSS1, SCN8A, PNRC2, PC, PAFAH1B2, LIMK1, FBLN5, MSH6, FLI1, SLC6A1, MLH1, SCG3, GOLIM4, TMEM127, FOXG1, POMT1, SCN2A, PHTF2, KIF7, PPM1D, POMK, TEAD1, FLVCR2, EMG1, SLC1A4, SLC30A10, CDK14, ATXN10, TRIM36, RERE, INPP5E, JPH1, DNAL4, NTRK2, GNB5, ERLIN1, ATP7A, CHMP2B, ROBO3, TRMT5, CNKSR2, NUP88, TXN2, DCC, TP53, CCR1, ALDH5A1, TCF4, MBNL1, DIP2B, GAPDH, LEPR, TDP2, GRM1, LDLR, FTL, PARK7, WFS1, TK2, SMIM26, DHX30, SPG11, PLEKHG4, ATRX, SPTBN4, FOXC1, GBA2, ASCC1, PHF6, ARSB, SCO2, MPDU1, ADAMTS5, DYNLT1, CTNNA1, SLC2A1, STS, ATP1B1

Column: final_pnc_supptables_bhad142.xlsx-Table_S14-Unnamed_153
Caption: HumanHap550 Genotyping BeadChip v1.1, Illumina HumanHap550 Genotyping BeadChip v3, and the Affymetrix AxiomExpress platform (**Supplementary Table 1**)  Click here for additional data file
Genes (128): FXN, SLC12A6, NBPF11, TK2, ARHGDIA, APOE, ZNF638, GRIN1, PAH, RANBP2, SLC19A2, FOXG1, MSTO1, SLC25A12, SEC23B, ATP2B1, THRB, C4orf46, ANXA5, RRM2B, TFAP2A, MRE11, GTF2E2, FLI1, SLC33A1, PLP1, TCAP, DARS1, PRSS12, FA2H, TUBB2B, PLCG1, EEF1A2, SLC9A6, DENND5A, CDK10, SAMHD1, DDOST, PEX26, CISD2, TNFSF15, SLC25A1, OSGEP, CNKSR2, TSEN54, ALAD, PODXL, KAT6A, FOXRED1, PMP22, PKM, ATP1A1, DGKI, GMNN, ZNF286A, PRF1, SCOC, FKRP, HDAC6, NOTCH3, SHANK3, PTPRE, POLR2E, SNCAIP, CLIP2, VPS13D, CHAMP1, STAMBP, TTI2, PPP2R2B, HGSNAT, MST1, MLH1, TANGO2, NIPBL, HSPA9, POMK, KDM6A, USP8, POMT2, MTFMT, NTNG1, PLCL1, AHCY, SLC25A4, KCTD17, SPG11, MOCS2, OCLN, FAN1, PMPCB, COL4A1, SLC30A10, DOCK6, TRMT61B, AMPD2, NEDD4L, ROM1, SHISA7, ALYREF, AR, CNOT6L, FLII, SCO1, MDH2, TGIF1, PIEZO2, SDHB, CRADD, ERLIN2, SMS, GNAO1, ATP6V0A2, SLC6A1, MSH6, GAB1, POMT1, ANKRD11, GPAA1, LAMA2, GBA2, DIPK2A, ZAP70, HCN1, DPF2, IDH2, EXOSC9, PHLDA1

Column: final_pnc_supptables_bhad142.xlsx-Table_S14-Unnamed_154
Caption: HumanHap550 Genotyping BeadChip v1.1, Illumina HumanHap550 Genotyping BeadChip v3, and the Affymetrix AxiomExpress platform (**Supplementary Table 1**)  Click here for additional data file
Genes (131): HIKESHI, SDHB, WDR19, SLC35A3, HERC1, PDE8B, OPA1, FRG1, SLC2A1, STS, LAMB1, OPTN, POLG, BCL11B, AR, ARF1, ATR, SLC25A22, NSMF, MTR, SYT1, GBA2, KCTD7, AMPD2, DGCR8, CACNA1E, RBM12, SETD2, SCO1, BLOC1S1, SPECC1L, DYRK1A, NTRK2, MFSD8, AKT3, MOG, SEC24C, RTTN, NDUFAF2, NSD2, FTO, MIS18BP1, MOCS2, COL4A1, PDCD5, WDPCP, TCTN2, DHX29, XRCC1, WDR62, APP, ARMC9, SLC45A2, USP8, TRAK1, SLC25A19, RNASEH2A, SDHA, DNAJC3, SDHC, PLXNA2, CNKSR2, ATP1A2, RRM2B, AP3B1, REV3L, GARRE1, MAP2K2, AP4S1, VPS37A, ARSG, POMT2, ARMCX3, LRP6, OFD1, ATP2C2, FLII, ZIC2, SCN9A, ADCYAP1R1, KCNT1, WDR26, CHMP2B, ALMS1, PLK4, TBK1, TXNL1, KIF1A, AASS, SLC19A3, FOXRED1, MSH2, RASGRP1, NPHP1, SCP2, PMS2, DDR1, MOCS1, ABCC6, POMK, TSPAN13, TMEM106B, NDUFB11, GNG5, FOXG1, TNPO3, FGF14, EBF3, GCLM, TMEM107, WNT3, GMPPB, STIL, ARSA, LMNB2, C4orf46, ZFPM2, APOLD1, ALDH5A1, SLC13A5, TXN2, POMGNT1, SPG11, MTFMT, NRAS, RUNX2, SDK2, FKRP, SLC25A5, CALM2, FA2H

Column: final_pnc_supptables_bhad142.xlsx-Table_S14-Unnamed_155
Caption: HumanHap550 Genotyping BeadChip v1.1, Illumina HumanHap550 Genotyping BeadChip v3, and the Affymetrix AxiomExpress platform (**Supplementary Table 1**)  Click here for additional data file
Genes (131): POMT2, POU2AF1, POU3F2, POMT1, SDHA, ATP5PB, EBF3, LARGE1, BIN1, SLC1A2, CNKSR2, GLUD1, IARS2, SDHD, CARD8, NBPF11, ALPL, ARG1, MSH2, COG4, SLC9A6, CHD7, DHTKD1, STIL, RERE, LNPK, APBB2, ARX, TSEN15, FKRP, CARS2, FZD2, IGF1R, RSPO2, ATP1A3, FAT4, POGZ, PSME2, SLC6A1, ABCC6, B4GAT1, ATP13A2, AFG2A, ARL3, RMND1, RBM17, POMGNT1, ATP6AP2, IQCB1, SDHC, EP300, XRCC2, ATCAY, PDSS2, KDM6A, CC2D2A, LRRC40, AMT, PMS1, AP3D1, PRX, NUP214, NDE1, RAP1B, H2AZ1, ERLIN2, CALM2, ATRX, CEP164, PRKRA, CYFIP2, EGR1, TMX1, ATF2, MTM1, SDHB, CEP290, ANKS1B, TTC39C, BICD2, SLC2A1, WFS1, GLUL, WHRN, RFWD3, CSF1R, DISP2, FBXO11, VCP, GABBR2, ACTR3B, SEC11C, C18orf54, NDUFB11, SCP2, DHX30, MMACHC, RP9, SLC6A9, SETD2, FOXG1, ARSL, CPT1A, EDN1, ST3GAL3, KCTD17, PPP3CA, EDC3, SPRED1, FLII, MYO5A, IKBKG, B3GALNT2, VPS37A, SEC23B, TMEM231, SEMA3E, PPOX, CPT2, ARVCF, POLG, ATXN10, AKT3, FLNA, IGF1, MLH3, NDUFAF3, INPP5E, ZNF292, DYNC2H1, PIGT

Column: final_pnc_supptables_bhad142.xlsx-Table_S14-Unnamed_156
Caption: HumanHap550 Genotyping BeadChip v1.1, Illumina HumanHap550 Genotyping BeadChip v3, and the Affymetrix AxiomExpress platform (**Supplementary Table 1**)  Click here for additional data file
Genes (131): AMT, NSMF, TUBB, XPA, MPDU1, COG7, ABCD1, UNC79, LITAF, POLR3A, ZBTB11, STAMBP, IGF2, VCP, ZNF3, GSTK1, MLH3, FOXC1, RARS1, DCTN4, RBPJ, PIGT, AKAP12, ABHD5, HGSNAT, ST3GAL3, INPP5E, CNKSR2, PLP1, SLC1A3, PRKCG, KANSL1, SDHA, WNT3, SIX1, GRIN2B, ATP5MC1, MORC2, TRAPPC11, LTBP2, PRKAR1A, PIEZO2, ATP1A1, PRX, RNASEH1, FOS, NDUFAF3, DIPK2A, WFS1, FOXG1, KNL1, SIN3A, UBE2T, SLX4, SIL1, TWNK, FLT4, KMT2A, AMPD2, DGKB, LRRC58, AGTPBP1, STAG1, ARHGAP21, SMC3, FA2H, CRADD, CERS1, TRAF3, SUDS3, TRAF7, BAZ1B, MTHFS, MPL, MTFMT, MED12, MOCS2, ALG2, CHMP2A, CEP290, ATP6V1G2, LTBP4, CHMP2B, SHANK3, PTTG1, SLC25A24, DOCK3, KPTN, BUB3, CC2D2A, RFC2, RNASEH2B, SKI, ARSA, TPK1, OGT, SERINC1, TMEM231, NR2F2, DLG2, HAUS8, GNPAT, NBAS, PMM2, MYO7A, ZBTB18, BEST3, SLC20A2, SLC9A6, ARCN1, ZSWIM6, POU3F3, CEP63, GTF2I, PEX19, MRPS34, SLC6A1, CAD, SFXN1, PIH1D1, SDHD, MOCS1, CYFIP2, UBQLN2, SLC33A1, ARMC9, GTF2IRD1, EHMT1, ARL4C, MCPH1, TAPT1

Column: final_pnc_supptables_bhad142.xlsx-Table_S14-Unnamed_157
Caption: HumanHap550 Genotyping BeadChip v1.1, Illumina HumanHap550 Genotyping BeadChip v3, and the Affymetrix AxiomExpress platform (**Supplementary Table 1**)  Click here for additional data file
Genes (132): POLR3B, TOPBP1, KRIT1, SDHD, ETHE1, PPARG, PMM2, CNTNAP1, FOXRED1, NR4A2, PIK3R5, DEAF1, ELN, NECAP1, NT5C2, FLI1, AIMP2, XPC, CACNB4, PUF60, RNF135, PEX16, CBX5, MYO9A, LRP4, AAAS, ZNF562, ATP6V0A1, DOCK6, CUL4B, CALU, PRKRA, GRIN2D, MME, USP31, POMT1, DHX30, ARCN1, OPA1, STX16, TRAK1, FOXG1, NUP107, DMD, SETD5, DLL1, HNRNPR, UFC1, LAS1L, GOSR2, CBL, ALDH6A1, ROGDI, FAN1, SEC24C, MAU2, OPHN1, PHIP, SPTLC2, LARGE1, THPO, PSAT1, CCT5, POLR2A, CACNA1A, ARVCF, CCNE2, LTBP4, NDUFA13, GULP1, GLCCI1, NUCLEOLIN, CSMD1, SERINC3, SDHA, ATP1A1, GRIN1, COG2, KIF1A, CCDC88A, B3GALNT2, ARL4D, FOSB, ARSA, FA2H, MRPS16, WDR48, VCP, HCCS, HADHA, ATP2B4, SEC11A, NAXE, DDX18, TMEM106B, ZNF536, LMNA, ANG, PIBF1, ZIC2, KCNAB2, ERLIN1, CYP2R1, PIGO, UQCC2, SLC6A8, ZSWIM6, NOTCH1, KMT2A, CHD7, WDR45, SLC25A12, H1-1, B3GALT1, FANCM, PPFIA2, DYNC2I2, SLC1A4, FGF8, PPOX, HERC2, HNRNPDL, APP, FLCN, ENHO, MAML3, RPGRIP1, GLUL, SDHB, SLC33A1, CCDC22, SKI

Column: final_pnc_supptables_bhad142.xlsx-Table_S14-Unnamed_158
Caption: HumanHap550 Genotyping BeadChip v1.1, Illumina HumanHap550 Genotyping BeadChip v3, and the Affymetrix AxiomExpress platform (**Supplementary Table 1**)  Click here for additional data file
Genes (131): CASK, CWF19L1, KCNAB2, ALDH6A1, MSTO1, TRAK1, MYO5A, B3GALNT2, ATP6V0B, SOX2, MPL, FRAS1, VCP, BEAN1, SGIP1, FGF8, LRP5, ZNF592, FLVCR2, BICD2, BICD1, CDCA7, TMEM67, WDR11, PLA2G6, PMM2, DKK1, POMT1, IGF2, FLI1, SERF2, DNM1L, KPTN, ERLIN1, AMPD2, OGT, CIT, RAP1A, STAC3, JUND, H1-5, FRMD4A, OSGEP, TCTN1, SLC30A10, NEDD4L, CTCF, NDUFAF5, USP3, L1CAM, SLC39A4, FLRT1, ARSA, D2HGDH, FAN1, YARS1, ZDHHC9, CD63, MAPK1, CCDC150, PRSS12, PEX3, MRE11, SDHC, DCAF7, CBX5, AR, ATP6V1C1, FOS, ANK1, IDS, NUP133, MED12, RTTN, PTPRE, CCDC62, SLC6A1, SKI, SLC52A2, ZNF766, TRAPPC11, LGI4, DNM1, HES1, DNAJC15, SNRPN, ATP1A2, ISCA1, FA2H, ZSWIM6, NDUFAF3, ADAMTS3, FKRP, GABRB1, MOCS2, KRAS, SDHD, CCNF, EPG5, CNTN2, TBK1, ASAH1, PMP22, MTRR, TGFB2, TXNRD2, MEIS1, POMK, TRMT1, CIB2, ATP2B3, GABBR2, PPT1, AP4E1, LIPT1, SNCAIP, CYP2R1, TBCE, NDUFAF4, ZFHX4, SIL1, GRIA4, CRB1, SLC25A19, PIGV, STS, MAGI1, RP2, POLR3A, PRRT2, MTMR2

Column: final_pnc_supptables_bhad142.xlsx-Table_S14-Unnamed_159
Caption: HumanHap550 Genotyping BeadChip v1.1, Illumina HumanHap550 Genotyping BeadChip v3, and the Affymetrix AxiomExpress platform (**Supplementary Table 1**)  Click here for additional data file
Genes (128): FANCM, LZTFL1, COPA, SLC16A2, PPP2R2B, SETD2, NEK1, DYRK1A, CACNA1A, ABAT, AMT, TGFB3, ANG, FAS, SIX5, POMT1, CAP2, ARF1, ARVCF, MTMR14, NSMF, CHMP2B, CCDC152, GABRB2, POC1A, MTFMT, GBA2, FXN, MIDN, H1-2, CEP290, SRGAP2B, CLIC1, CAMTA1, PRNP, PPP3CA, CNBP, SLC6A8, GTF2IRD1, FA2H, APP, DNM3, COG2, TBP, NOTCH1, PSMG2, TMCO1, PMS2, TRIM37, ASNS, AUH, ARSL, CCDC88A, ATP6V0D1, ASAH1, AASS, RPGR, FGF12, PYCR2, CUL4B, WDR48, CSNK1D, SIKE1, CEP126, DCPS, MTHFR, GAA, NOTCH3, ALX3, PLA2G6, RANGAP1, DEAF1, DAPK1, CCAR1, FLII, PRX, ANK3, CTNND2, NAGA, ZIC1, TG, SDHD, CIPC, DYNC2H1, UBE2A, HMGA2, MPLKIP, RRM2B, SLC9A6, KCNT1, LCA5, SYNE1, UFM1, RETREG2, SEC23B, FRMD4A, MMADHC, CREBBP, FOXRED1, L1CAM, OSGEP, MBOAT7, CNTNAP1, ADAMTS13, SLC1A2, STON2, VASH2, FBXO11, RERE, PTPRF, MPL, ERMARD, CYFIP2, XRCC2, PCDHA4, HIF3A, TMEM106B, CP, CDK6, PDSS2, HTRA2, STIL, NGF, FOXG1, EPCAM, FAN1, ARX, FLVCR2

Column: final_pnc_supptables_bhad142.xlsx-Table_S14-Unnamed_160
Caption: HumanHap550 Genotyping BeadChip v1.1, Illumina HumanHap550 Genotyping BeadChip v3, and the Affymetrix AxiomExpress platform (**Supplementary Table 1**)  Click here for additional data file
Genes (126): ATP6V1D, TMEM107, GTF2H5, CCNF, SLC1A2, VPS35, SEC23B, MOG, MTFMT, TBX19, VCP, NDUFAF3, ARV1, UBE2T, GMPPB, ANK1, SLC5A5, FARS2, GABRD, STIL, CSF1R, TWNK, IFRD1, RHOA, CCDC34, SMARCB1, PPP3CA, FGF12, CUL4B, MCTP2, TGFBR2, NKX2-1, TEX9, CRB1, OSGEP, HSPB1, FURIN, MYO5B, NAA15, NOP10, KCNT2, IL23R, SKI, POMT1, SHANK3, CEP290, PMS2, SLC6A9, TRAK1, KBTBD2, ABAT, SDHA, DOCK3, MFSD2A, DENND5A, RB1, NF2, NPC1, XRCC4, KDM1A, ATP1A1, SLC9A6, DDX21, MTHFS, PRKRA, FBXO11, FAM193A, EPG5, RALGAPA2, SLC25A19, WDR11, NAGLU, CDH4, SLC2A1, SEC24C, CHMP1B, FOXF1, H1-3, OFD1, FLNA, TMEM231, RIMS1, ALPL, ATN1, CCDC150, AMPD2, SLC25A12, YWHAG, PTCD3, NOTCH2, YARS1, TGFBR1, POMK, ATP5PF, ALDH7A1, RBBP8, SLC18A2, CLP1, LIPT1, MPV17, ARFGEF2, ATG5, RNF170, POLG, RAP1B, RRM2B, VANGL1, VPS37A, FKRP, GOSR2, TKT, TMEM138, POLR1C, BRWD1, PMFBP1, APP, COL3A1, CNKSR2, ASCL1, VEZT, DISP3, SELENON, GTF2IRD1, DOLK, MPC1, GAN

Column: final_pnc_supptables_bhad142.xlsx-Table_S14-Unnamed_161
Caption: HumanHap550 Genotyping BeadChip v1.1, Illumina HumanHap550 Genotyping BeadChip v3, and the Affymetrix AxiomExpress platform (**Supplementary Table 1**)  Click here for additional data file
Genes (128): MRPS10, PIGV, SLC9A1, H3C2, CTNS, GOSR1, PIGL, SMG9, TMEM106B, ARX, ATP6AP2, ASAH1, SERF2, TUBB4B, CCNB1, GRIA1, CPT2, CCDC167, PLEC, DR1, MAP2K2, FGFR1, LAMP2, DOCK4, NUP50, MSH2, CNTNAP1, KIF7, EIF4E, BBS1, COX7B, TMEM138, REEP3, TFAP2A, ARG1, BOLA3, DHX30, DOLK, CPOX, TUBB, CSNK2A1, POLG, TCTN2, TMEM107, SNRPN, PRDX1, LIPT1, TLR4, PPT1, ZBTB18, RNASEH2A, SLC25A4, DACH2, ALDH7A1, MYO7A, LETM1, PUS7, TGFBR2, ERLIN1, CNKSR2, GFOD2, IFITM3, CHRDL1, ATL1, SLC25A12, NSD2, CASK, ARL3, PRRX1, GRN, BLOC1S1, FANCI, KCNAB2, LMNB1, PHACTR1, GABBR2, MORC2, SDHA, GPT2, ZNF570, CANX, SUFU, BIN1, KCTD7, VLDLR, SDHB, MPL, INPP5E, USP8, JPH1, NOP56, IDUA, NOP10, CNTN5, CUL4B, SLC6A1, MOCS1, ARVCF, NUP88, OSTM1, COL4A1, MAPK10, GABRG2, DIXDC1, CUX2, PTPN4, DNM1, KIF11, CDK13, ATP6V1H, PIGS, ANK3, MPV17, OSGEP, ZFR, SNAP25, SLC18A2, TARDBP, STIL, ATP1A3, SEC24C, YWHAE, CLIP2, XRCC4, TCAP, ANG, MPZ, MAGEL2

Column: final_pnc_supptables_bhad142.xlsx-Table_S14-Unnamed_162
Caption: HumanHap550 Genotyping BeadChip v1.1, Illumina HumanHap550 Genotyping BeadChip v3, and the Affymetrix AxiomExpress platform (**Supplementary Table 1**)  Click here for additional data file
Genes (132): NELFA, BAZ1B, RIN2, STIL, RNASEH1, ARID2, CCNB2, FSTL1, VCP, CPT2, TMCO1, DNMT1, TXNRD2, UBB, EIF2S3, GABBR2, PDE8B, TUBB, EPM2A, GMPPB, IL33, CUL4B, FNTA, FLVCR1, KLC2, MLXIPL, PNPLA8, RNASEH2A, TGFBR3, TPK1, BBS2, TBCD, NCAPD3, SET, H4C3, CDC42, CHD7, DCPS, NARS2, ARVCF, POLG, MTFMT, DEAF1, INPP4B, SLC25A1, MLH3, MFN2, FOXG1, AP4S1, MSH6, OSGEP, CCT5, PIGT, DGKB, VHL, CREBBP, POMT2, IKBKG, LMNB1, SLC20A2, APP, FGFR1, N4BP2L2, MBD5, TK2, TMEM106B, HARS1, KMT5A, LPIN2, EPG5, RNASEH2B, ATP8A2, DDHD1, FH, UQCC3, BTG1, AR, GTF2IRD1, GRIA4, SDHB, TMEM219, POLR3A, TIMM10, DPYSL5, B3GALNT2, DOCK9, DKK3, CASK, ANKH, CCDC18, RAD21, SZT2, CYFIP2, LYRM7, KCNK4, RAB18, POR, ATP6V1G1, USH1C, ARMC9, EXOSC9, FANCM, CLIP2, CCDC22, DNAJC7, BBIP1, YWHAG, ATP13A2, NDUFAF1, MAP4K3, MYO9A, MPZ, SLC35F1, SDHA, ALDH7A1, FKRP, NPC2, FMR1, COL4A1, TOMM40, SPTBN4, FLI1, GPR161, PTPRS, TGFBR2, SMAD4, NDUFAF3, STAG2, PSMC2, OSMR, EIF4G1, KCNAB2

Column: final_pnc_supptables_bhad142.xlsx-Table_S14-Unnamed_163
Caption: HumanHap550 Genotyping BeadChip v1.1, Illumina HumanHap550 Genotyping BeadChip v3, and the Affymetrix AxiomExpress platform (**Supplementary Table 1**)  Click here for additional data file
Genes (131): EIF4G2, DHX30, BRAT1, PRICKLE1, GAPDH, NONO, MYF6, STX16, EFNB2, ARFGEF2, DOK6, ATG5, SLC1A4, SKI, MRE11, EIF2S3, EEF1A1, SDHC, PRKRA, ARX, SPG11, SDHD, NACC1, AFF2, SLC39A14, KCTD7, SDHB, HSD17B4, AKT3, ARHGEF10, WHRN, TOMM40, CISD2, PCLO, FANCM, TBL2, HMGB1, TREM2, GBA2, AMT, PRKAR1A, RNASEH2A, CEP57, SHANK3, MAST1, SKIDA1, PUF60, SLC6A8, CCDC88A, GLTP, WNT1, GRIA3, LMBR1, PRPS1, RFXANK, PPT1, HTATSF1, TARDBP, PTTG1IP, POMT2, CIT, ATP8B2, CYB561, RAB3GAP1, NDUFAF6, BBS4, DONSON, CANX, PPP2R2B, RNF170, PPP1CB, SYT11, FGFR3, VRK1, SLC4A10, USP8, FAN1, IL3RA, OTUD6B, CCDC34, RAB12, SLC25A15, CPS1, WDR45, THAP1, CACNA1A, ROGDI, TGIF1, NUBPL, IKBKG, MTHFD1, SLCO2A1, GNPTAB, STAC3, PALB2, RPIA, CHST3, KLF13, PIGT, EFHC1, PEX3, LIFR, MFAP5, OFD1, TRAF7, NBAS, EXOSC3, JRK, KCNT2, SLC9A1, RPL36AL, RAB7A, DMTF1, UCP2, NTNG1, ZNF322, JMJD1C, TOPORS, ZFP30, SIN3A, TARS2, PDHX, GABRA1, CCNF, MTHFS, AGAP4, KIAA1549, MOCS2, MAPK10, DEAF1, DIP2B

Column: final_pnc_supptables_bhad142.xlsx-Table_S14-Unnamed_164
Caption: HumanHap550 Genotyping BeadChip v1.1, Illumina HumanHap550 Genotyping BeadChip v3, and the Affymetrix AxiomExpress platform (**Supplementary Table 1**)  Click here for additional data file
Genes (126): FLII, RTTN, PRX, ORAI1, COX10, ASAH1, ABCD1, MTHFD1, TMCO1, CACNA1A, SLC4A8, NUS1, ATP6V1A, MLXIPL, DNMT1, ASL, ARL3, MRE11, SDHD, ZNF33B, MTFMT, CRBN, PUF60, CC2D2A, KCTD7, TSEN2, SLC9A1, OSGEP, RPIA, COMT, SELENOI, SLC25A5, LIPT2, ELOA, PMPCB, OSTM1, DIP2B, FGFR3, CSPP1, LARGE1, CNTNAP1, SLC1A2, GYG1, INPP5E, PSAT1, POMGNT1, TWNK, MUC1, RBM17, GJC1, NRXN1, EZR, LIMK1, JPH1, PALB2, ATP9A, CPT2, ERP29, MSH6, CLINT1, RSRC1, DDR1, LAMB1, POMT2, HMGB2, ZSWIM6, FERMT1, NDUFC1, DNMT3B, IL6ST, KCND3, GTF2H2, CACNA1B, CTC1, ATP13A2, RAB18, KCTD18, WDR62, PRPF8, DPP10, CASK, PHC1, RNASEH2A, MPDZ, CHCHD2, MPV17, CDC25C, SFXN1, CNKSR2, TBK1, ASIC2, NAGA, RASGEF1B, COG7, POLG2, PIGV, CCDC77, COX6A1, ANK3, NARS2, RPE65, GNPAT, ARVCF, ATAD1, CEP55, MORC2, UFM1, SPTBN4, SPRY4, SKI, LGI1, TXN2, ZIC2, PRRT2, DOCK11, SLC6A9, GRIN2A, COL13A1, TMEM138, KIF5B, SMARCB1, FOXRED1, PIEZO2, USP27X, CIB2, NDUFAF5

Column: final_pnc_supptables_bhad142.xlsx-Table_S14-Unnamed_165
Caption: HumanHap550 Genotyping BeadChip v1.1, Illumina HumanHap550 Genotyping BeadChip v3, and the Affymetrix AxiomExpress platform (**Supplementary Table 1**)  Click here for additional data file
Genes (126): PMPCB, TAFA5, POLR2K, HSP90B1, OFD1, ASCC1, PRDM16, CDCA2, SLC6A15, POMT1, SNRNP200, CCNA2, CHMP3, SLC25A4, HIGD1A, PRKAR1A, COX7B, DEAF1, ATP2B3, ZFHX2, NPHP3, POLR3A, FOS, USP8, IFRD1, SLC35A3, RERE, POLR3B, PCLO, FKRP, LIFR, YME1L1, AMPD2, ATP5IF1, BBS1, XPA, WDR11, FA2H, GBA2, ZSWIM6, FUZ, PRKAR1B, ESD, SLC25A24, HSPG2, MTHFR, FAN1, HMGB3, ANGPTL6, SH2B1, SLC25A1, NDUFAF3, KIF1C, PRNP, RUFY2, NUBPL, MPZ, WDR19, CTC1, NUS1, SLC38A2, ADAMTSL3, NELL1, FARS2, ENG, KRAS, IFT74, PRKRA, SLC2A1, RPE65, CRX, ALX3, KCTD7, TRAPPC12, FLI1, LHX6, COPS2, IVNS1ABP, SETBP1, MTM1, ABCD1, DNAJB2, PMP22, SETD2, ENTPD1, FGFR2, MARS2, GRN, FAT4, JUN, AASS, YY1, YWHAG, CUBN, SKI, FAS, POMGNT1, TPRKB, FGF12, ALG2, NOP56, WDR48, GMPPB, FRMD4A, VCP, SEPSECS, TRAF7, RPL12, FGFRL1, SLC39A4, FANCM, UBQLN2, VPS37A, EHBP1, SON, YWHAE, IRF2, ZNF506, SRGAP2C, LIMK1, MYH7, RDH11, DPY19L2, PNMA2, RTTN, PORCN

Column: final_pnc_supptables_bhad142.xlsx-Table_S14-Unnamed_166
Caption: HumanHap550 Genotyping BeadChip v1.1, Illumina HumanHap550 Genotyping BeadChip v3, and the Affymetrix AxiomExpress platform (**Supplementary Table 1**)  Click here for additional data file
Genes (123): CCNB1, BIN1, TK2, NONO, WFS1, GTPBP2, CP, SKI, PIGM, GBA2, NNAT, POMGNT1, UBE2L3, SMIM30, LIMK1, PIEZO2, MRPS14, ARL3, CDCA3, CNKSR2, BAG3, ANG, VHL, RBM8A, CLCF1, SBDS, OFD1, SLC6A8, SPRY4, TBK1, VPS35, IFT80, KIF11, NACC1, CUL4B, FNDC5, ATRNL1, MLXIPL, ATP2B3, SLC2A3, ASCL1, SETD2, LARP7, SOHLH1, LETM1, LRP5, CCDC22, ARV1, MTFMT, GMNN, IARS2, HMGN2, LAPTM4A, ZPR1, RAI1, SLC25A1, GTF2I, COX15, FLII, FUS, SLC45A1, DYNC1LI2, MPV17, LARGE1, TAPT1, ARSA, RAB3A, OSGEP, ATCAY, KARS1, WDR26, FLI1, TIMM13, LIPT1, DROSHA, DCLK2, NLRP3, RAD51, ERLIN1, SLC12A6, REEP3, TRIM37, SOX6, NDUFAF3, CSPP1, PCNA, C2CD3, HGSNAT, SLIT1, PCLO, FER, STK17B, CDC42, OCRL, POLR1C, PRSS12, GIGYF2, B9D2, FRAS1, ZIC1, GMPPB, GRIN2D, NBN, IFRD1, CPT1A, MTPAP, AP3B2, ALS2, PORCN, RNPC3, CTSF, MRE11, RAB3IP, SLC1A2, TRAPPC11, FGFR2, SLC18A2, CCDC88A, NRAS, PDZRN4, BAZ1B, H2BC21, DDHD1

Column: final_pnc_supptables_bhad142.xlsx-Table_S14-Unnamed_167
Caption: HumanHap550 Genotyping BeadChip v1.1, Illumina HumanHap550 Genotyping BeadChip v3, and the Affymetrix AxiomExpress platform (**Supplementary Table 1**)  Click here for additional data file
Genes (122): CCNB2, VAC14, ZNF536, GTF2I, SDHD, PCDHA5, ASL, TOE1, SLC1A2, KIF5A, FRMD4A, TRAF7, RAD51C, DPF2, BCAP31, ARSA, ARX, PORCN, UFC1, FMR1, CTDP1, FLI1, SLC25A4, PPP2R2B, UBE3B, ZBTB18, APP, ATXN1, AMT, COASY, COQ4, PMS2, ASNS, IARS2, BSCL2, FLNC, FOXN2, YME1L1, HIKESHI, ETFRF1, SLC2A1, TRAPPC11, GMPPA, CDCA5, CNTNAP2, POR, DEAF1, WDR26, CHD7, B3GALNT2, MMACHC, DNAJB6, PAH, BCKDHA, POLR3B, MLH3, PRKACA, SLC35F1, NDUFAF4, ABHD5, XRCC4, AKAP13, RFTN2, FAS, PPM1D, STAG2, PRKCD, RPS3A, MAD2L2, PRKRA, TK2, LIMK1, BBS2, HMGN3, YWHAE, TSEN54, AGPAT2, ZNF513, TACC1, OPA3, EED, IFT80, PEX26, WHRN, CACNA1E, RBM28, LDHA, FLII, ATP2B3, PODXL, ALDH7A1, DSCAM, GNB5, USP47, ALDH5A1, CDK13, NRXN3, TWNK, DCX, SNCAIP, FOXK1, NUS1, DNAJC5, FOLR1, AIMP2, FLNA, GABRA1, SBF2, AP3B1, SDCBP, OSTM1, SLC9A1, EXOSC3, TMOD3, RIN2, STMN2, ZIC2, SMAD9, LFNG, SLITRK5, CILK1, FXR1

Column: final_pnc_supptables_bhad142.xlsx-Table_S14-Unnamed_168
Caption: HumanHap550 Genotyping BeadChip v1.1, Illumina HumanHap550 Genotyping BeadChip v3, and the Affymetrix AxiomExpress platform (**Supplementary Table 1**)  Click here for additional data file
Genes (119): DLX1, SETD2, SPG11, TIMM50, CCNF, ASPA, CYFIP2, HS6ST1, MAD2L2, FANCL, RNASEH2A, ARL3, SNAP25, POMGNT2, ATP7A, RAB3GAP1, SLC20A2, CDCA8, APOE, NT5C2, IGHMBP2, KIF7, GRIN2D, KLF13, SLC7A14, PRKAR1A, SLC1A2, MPV17, SBF2, AFG2A, NDUFB11, HCN1, TP53RK, MPDZ, MAGT1, XPO1, FLII, ATXN7, LGALS1, TBX15, DSCAML1, SLC25A1, DHTKD1, YWHAG, UBAC2, PIEZO2, ATP1A2, VLDLR, ARV1, HIVEP3, SHANK3, FTH1, CISD2, SEMA3E, CSE1L, GNAO1, FLI1, OPA3, RDH12, IARS1, AAAS, WDR73, TSPAN7, COG2, ACTN1, CCDC141, POLR3B, L1CAM, PARD6B, ARSA, GART, NHP2, ASL, TMEM132D, ACAD9, SLC7A7, LAMA2, NSMF, PHC1, BCKDHB, MVK, RIN2, FA2H, THRA, DCLK3, OPTN, GABBR2, NR2F1, SPTLC1, ALS2, SLC25A24, MMACHC, RFWD3, CILK1, TOE1, SIN3A, THPO, GPX4, SOX6, TMSB10, UCP2, CCT5, HMGN5, OPHN1, ARG1, FMR1, SEMA4D, CWF19L1, NR4A2, SPIDR, NIPBL, EXOSC9, PAH, PEX3, RACK1, CEP290, CCDC22, AGRN, ALPL
